Gene lists read by software from the paper's tables and supplementary files (Rummagene). Names were converted to human gene symbols, whatever the organism studied; row order is not kept.

Genes (7): BMP4, CDH2, FOXA2, GATA6, PECAM1, PROM1, SOX17
Column: oncotarget-06-11910-s004.xlsx-Dataset_S3B-Dataset_S3B_Seven_common_genes_between_global_microarray_and_nanostring_gene_expression_profile

Paper: PMC4494913
